Source: Rummagene, which extracts columns of genes from supplementary tables. Genes are given as human symbols even where the study used another organism, and not in the table's order.

Genes (5): C3, C6, C2, C5, C4A
Column: jpm-14-00592.nxml-Table_2-Unnamed_0; jpm-14-00592.nxml-Table_3-Unnamed_0; jpm-14-00592.nxml-Table_4-Unnamed_0; jpm-14-00592.nxml-Table_5-Unnamed_0

Paper: PMC11204792
